Paper: PMC6056718
Source: Rummagene, which extracts columns of genes from supplementary tables. Genes are given as human symbols even where the study used another organism, and not in the table's order.

Column: ebc-62-ebc20170103.nxml--Gene
Caption: the brain (GFM1, TUFM, TSFM, RMND1), liver (GFM1), heart (TSFM), and other organs (RMND1) (**Table 5**)  Mitochondrial translation initiation, elongation, termination, and release factors and translational activatorsGFM1TUFMTSFMRMND1C12orf65TACO1
Genes (6): GFM1, MTRFR, RMND1, TACO1, TSFM, TUFM
